Paper: PMC9099457
Source: Rummagene, which extracts columns of genes from supplementary tables. Genes are given as human symbols even where the study used another organism, and not in the table's order.

Column: molecules-27-02857.nxml--Name
Caption: analytical performance is above average. The selection of 10 proteins (10GC-P) is presented in **Table 4**  10GC-P: GC-specific serum proteins chosen for orthogonal validation as serum markers, sorted by decreasing intensity, and their detection results (fold value for GC vs. NGM, average intensities from 2799–242760 counts in GC sera)ITIH1FZD6DPP10SERPINA4AKAP12S100A9POTEFCACNB1CRPKIAA1328
Genes (10): ITIH1 DPP10 FZD6 POTEF SERPINA4 CACNB1 AKAP12 CRP KIAA1328 S100A9
